Paper: PMC13710883
Gene lists read by software from the paper's tables and supplementary files (Rummagene). Names were converted to human gene symbols, whatever the organism studied; row order is not kept.

Column: v1.xml-Table_1-Gene_symbol
Genes (5): AKR1B10, GAPDH, IGF2BP1, RBM15, YTHDF1
